Paper: PMC13142654
Gene lists read by software from the paper's tables and supplementary files (Rummagene). Names were converted to human gene symbols, whatever the organism studied; row order is not kept.

Column: v1.xml-Table-Gene_Name
Genes (56): CCNO CFAP221 CFAP298 CFAP300 CFAP45 CFAP46 CFAP52 CFAP53 CFAP54 CFAP57 CFAP74 CLXN DAW1 DNAAF1 DNAAF11 DNAAF19 DNAAF2 DNAAF3 DNAAF4 DNAAF5 DNAAF6 DNAH11 DNAH9 DNAJB13 DRC1 DRC2 DRC4 DYNC2H1 ENKUR FOXJ1 GAS2L2 HYDIN IFT74 LRRC56 MCIDAS MNS1 NEK10 NME5 NME8 ODAD1 ODAD2 ODAD3 ODAD4 OFD1 RPGR RSPH1 RSPH3 RSPH4A RSPH9 SPAG1 SPEF2 STK36 TP73 TTC12 TUBB4B ZMYND10
